Paper: PMC7661549
Source: Rummagene, which extracts columns of genes from supplementary tables. Genes are given as human symbols even where the study used another organism, and not in the table's order.

Column: fnins-14-577755.nxml--Gene_symbol
Caption: mRNA expression in SALS patients, suggesting their utility in patient stratification and personalized medicine (**Table 2**)  Putative protein biomarkers and their differential expression in distinct SALS patient subgroupsBiomarker symbolNeuron specificMAPTNEFHNEFMNEFLHormones and growth factorsVEGFAGDNFIGFBP-2IGFBP-3IGFBP-5FGF-2HGFInflammatory system relatedIL2IL4IL5IL6IL-10IL-13IL-15TNFTNFRSF1AIFNGTGFB1GFAPCXCL10Enzymes and enzyme inhibitorsCST3MMP2MMP9TIMP1SOD1CHIT1OthersTARDBPS100B
Genes (34): TAF15 CFAP410 ANG KIF5A NEK1 DCTN1 VCP C9orf72 EPHA4 ELP3 MATR3 SIGMAR1 TARDBP SPG11 OPTN TUBA4A SQSTM1 NEFH CCNF UBQLN2 ALS2 TBK1 PFN1 EWSR1 SOD1 FIG4 DAO ATXN2 FUS PRPH CHCHD10 CHMP2B VAPB SETX

Column: fnins-14-577755.nxml--Unnamed_0
Genes (31): IL4 IL10 IFNG IGFBP5 TIMP1 IL6 TGFB1 NEFL GFAP CHIT1 IL13 S100B IL2 MAPT NEFH GDNF SOD1 MMP2 HGF IL15 TNF TNFRSF1A TARDBP MMP9 FGF2 VEGFA IL5 CST3 IGFBP3 NEFM CXCL10
